Source: Rummagene, which extracts columns of genes from supplementary tables. Genes are given as human symbols even where the study used another organism, and not in the table's order.

Genes (10): FOXM1, KLF5, CEBPD, CEBPB, STAT3, RUNX1, ETS2, GATA2, EGR1, ESR1
Column: 109_2019_1852_MOESM2_ESM.xlsx-B-_TF_in_PKD_sig_enrichment-Transcription_Factors_TFs_present_in_PKD_Signature_and_on_ChEA_2016_database
Caption: different cell lines, EGR1 and STAT3 were most significant in this analysis (Supplementary Table **2a**)  (XLSX 63 kb)

Genes (5): KLF5, STAT3, ESR1, EGR1, TF
Column: 109_2019_1852_MOESM2_ESM.xlsx-C-Pathway_analysis_of_TF_target-Pathway_analysis_of_the_Transcription_Factors_present_in_PKD_Signature_and_enriched_based_on_ChEA_2016_targets
Caption: different cell lines, EGR1 and STAT3 were most significant in this analysis (Supplementary Table **2a**)  (XLSX 63 kb)

Genes (92): ATF5, FOXM1, PER2, DBP, GTF2H1, TGFB1I1, BCL3, RNF144A, TFAP2B, ZFP36, IRF6, TAL2, LITAF, SP1, MIS18BP1, KLF7, MYC, MAFF, NFIL3, EP300, RUNX1T1, ZFP37, NRF1, NPAS2, ZNF711, MSRB2, ANP32A, CIAO1, NMI, TEF, CITED2, ZNF277, JUNB, FOXP2, EMX1, FOSL2, SLC33A2, MXD3, RNF41, DPF3, KLF6, PHF11, RFX2, TCEAL9, STAT3, EZH1, DR1, ADNP2, CEBPB, MAFK, JUND, CHD1L, ARID5A, RARA, NAB1, TFEC, BMAL1, E2F1, GATA2, TMF1, TRIP4, CEBPD, JUN, TGIF1, ESR1, CSRP1, ZEB2, PSIP1, KLF5, ELF3, SALL3, NFKBIE, EGR1, HOXD8, TULP3, HLX, MECOM, DEPDC7, ETS2, PER3, PROX1, GLIS2, ESRRA, BAZ1B, SMAD2, YBX1, CRIP2, HES6, RUNX1, ZNF185, SAP18, GATA6
Column: 109_2019_1852_MOESM1_ESM.xlsx-A-Transcription_Factors_list-Transcription_factors_in_the_PKD_Signature_Based_on_MSigDB_annotation
Caption: used MSigDB to identify the TFs that are part of the PKD Signature (Fig **1**)  (XLSX 40 kb)

Paper: PMC6920240
